Paper: PMC11384021
Source: Rummagene, which extracts columns of genes from supplementary tables. Genes are given as human symbols even where the study used another organism, and not in the table's order.

Column: media-4.xlsx-1_Lists_of_Genes_Studied-WGCNA_-_Gene_Lists_Studied
Genes (110): SNCA, MED12L, FAM47E-STBD1, RAB29, PMVK, SH3GL2, ATP1A3, WDR45, VPS13A, DYRK1A, SPPL2B, ASXL3, ELOVL7, DCTN1, MEX3C, TH, PAM, DLG2, C19orf12, GCH1, DNAH17, CAMK2D, FCGR2A, CD19, HIP1R, SYT17, SETD1A, VPS35, RPS12, FBRSL1, MIPOL1, KPNA1, GBA1, RIT2, SYNJ1, CHD9, SPG11, SCAF11, NUCKS1, CHRNB1, SIPA1L2, PSMF1, PLA2G6, RAB32, SATB1, IP6K2, SLC6A3, GPNMB, MCCC1, TMEM175, BIN3, KCNS3, CSF1R, RIMS1, CTSB, SPR, LRRK2, C5orf24, FGF20, PRKN, FAM47E, GRN, KCNIP3, ATP13A2, FBXO7, CYRIB, RNF141, UBTF, UBAP2, TRIM40, SPTSSB, CRLS1, BST1, TUBB4A, PARK7, CLCN3, PRKRA, RETREG3, SCARB2, WNT3, MBNL2, LYST, GAK, BRIP1, SLC30A10, DNAJC6, BAG3, TMEM163, VPS13C, GBF1, NOD2, IGSF9B, CAB39L, OPA3, SLC39A14, MAPT, LCORL, GALC, VAMP4, HLA-DRB5, STK39, INPP5F, FYN, FAM171A2, FTL, CRHR1, MAP4K4, PANK2, ITGA8, KRTCAP2

Column: media-4.xlsx-1_Lists_of_Genes_Studied-Unnamed_1
Genes (76): LILRB2, IDUA, RASGEF1C, BIN1, ACE, HS3ST5, PRKD3, CLNK, SLC24A4, USP6NL, INPP5D, SPDYE3, MS4A4A, MINDY2, TMEM106B, MME, ABCA7, APH1B, WDR12, EED, ABCA1, CTSB, SCIMP, UMAD1, ADAMTS1, CR1, SEC61G, SPI1, SORL1, PLCG2, PTK2B, ABI3, BCKDK, CASS4, FERMT2, HLA-DQA1, BLNK, SORT1, TNIP1, IL34, ICA1, FOXF1, ANK3, SPPL2A, KLF16, TSPOAP1, EPDR1, MAF, CLU, MYO15A, TREML2, TSPAN14, WNT3, PRDM7, ADAM17, SNX1, WDR81, DOC2A, NCK2, SLC2A4RG, RHOH, SIGLEC11, COX7C, TPCN1, GRN, ANKH, EPHA1, PLEKHA1, TREM2, JAZF1, APP, RBCK1, SHARPIN, UNC5CL, CD2AP, CTSH

Column: media-4.xlsx-1_Lists_of_Genes_Studied-Unnamed_2
Genes (149): CAV1, CRYM, VRK1, FIG4, SCFD1, FUS, NEFL, SYNE1, HNRNPA2B1, CYP2D6, SOD1, EFEMP1, HFE, NAIP, CCNF, CNTN6, CFAP410, ARPP21, HEXA, CSNK1G3, RBMS1, SQSTM1, PCP4, DIAPH3, TARDBP, DYNC1H1, CDH13, KDR, NIPA1, GRN, OGG1, CAV2, CCS, APEX1, SELL, SMN2, OMA1, TAF15, CHCHD10, GLE1, MATR3, SLC1A2, SPAST, PON3, ZNF746, SMN1, NETO1, VPS54, ZNF512B, ATXN1, ARHGEF28, BCL6, ANXA11, TBK1, CST3, DISC1, PRPH, SCN7A, DOC2B, SOX5, VAPB, APOE, AGT, VEGFA, VCP, BCL11B, DCTN1, MOBP, CRIM1, SARM1, CAMTA1, PSEN1, UBQLN2, SPG7, ODR4, CNTF, KIF5A, DNMT3B, LOX, CX3CR1, PLEKHG5, B4GALT6, ENAH, LUM, C9orf72, PON2, ERLIN1, EWSR1, CHMP2B, LMNB1, DAO, PVR, SS18L1, DPP6, CNTN4, TNIP1, TUBA4A, SEMA6A, ATXN2, PNPLA6, AR, RNASE2, UNC13A, PFN1, ALS2, ALAD, FGGY, CHGB, OPTN, RFTN1, SLC39A11, SETX, NEFH, ELP3, ZFP64, SOD2, FEZF2, PARK7, NT5C1A, SLC52A3, RNF19A, SUSD1, TIA1, ERBB4, DNAJC7, GPX3, CDH22, LIPC, SYT9, UBQLN1, KIFAP3, NEK1, LIF, GLT8D1, ANG, GRB14, MAPT, PON1, VDR, MAOB, SIGMAR1, DNMT3A, TRPM7, ITPR2, RAMP3, SNCG, EPHA4, SPG11, HNRNPA1

Column: media-4.xlsx-1_Lists_of_Genes_Studied-Unnamed_3
Genes (562): SGMS2, TBL1X, MED23, SIN3A, HSD3B2, CYP2C9, EPHX2, MTMR3, BDH1, CYP4A11, MED8, FDX2, SEC24B, PLA2G10, PLPP1, PLTP, MED7, OCRL, YAP1, CDS1, ACADVL, CHD9, PLPP3, APOC3, PSAP, GLIPR1, PLA2G4D, MVD, PLA2G4A, HSD11B1, CPT1A, CTSA, NCOA3, NFYB, PIK3R4, PDSS1, CYP7A1, SCARB1, ARSI, GPAM, AKR1B1, GNPAT, GPX2, FHL2, LCLAT1, STAR, SMPD2, ALOX5AP, PNLIPRP1, PLA2G4B, CERS3, PRKACA, DGAT1, HMGCL, SLCO1A2, LGMN, COQ6, PCCB, TRIB3, HMGCS1, FASN, GBA1, FAR1, ETNK1, HSD17B3, CUBN, GGT5, PTPMT1, PLA2G4F, CEPT1, A2M, INPP5J, HSD17B4, LPGAT1, SELENOI, ACACB, CGA, FABP1, SRD5A3, ARSB, GM2A, GPCPD1, TM7SF2, CYP2R1, PPP1CC, CD36, FAR2, PRKACB, SULT2A1, ARSL, DPEP1, AKR1C4, ACOX1, ELOVL2, HSD17B7, ELOVL1, PIK3C3, NR1H4, ELOVL7, DPEP2, OXCT1, ABCA1, PLA2G2A, LDLR, PLB1, PIK3R3, SMPD1, APOA4, VAPB, PIK3R5, ACSL3, PTGES3, PRKAA2, PLAAT3, CPT2, TEAD3, PTGS2, LPL, PCYT1B, MTMR14, PIP4K2A, GPAT2, PLIN1, INPP5D, CHAT, SP1, CYP11B2, PTEN, SGPP2, PRKAB2, SLC27A2, ESRRA, INPP4A, GRHL1, NSDHL, DHCR24, HDAC3, CYP4A22, CYP19A1, MTMR1, NPAS2, HPGD, AMN, CRAT, CDK19, CROT, CREBBP, LPCAT1, LRP2, AGPS, RXRA, FDX1, COQ5, PIK3R6, APOF, MAPKAPK2, PRKAG2, MED15, INSIG1, ETNK2, MED9, PITPNB, ELOVL4, BAAT, CYP4B1, PLPP2, AGPAT1, GPD1L, FADS2, SMPD3, AMACR, LPIN1, CARM1, PPP1CB, MLYCD, CCNC, PIP5K1C, PMVK, CDK8, CERS6, PNPLA8, PI4K2B, DPEP3, MED25, HSD17B12, MED13L, PCYT2, PTGES, HSD3B1, PIK3C2B, ACER3, MSMO1, ABCG5, MED1, PRKD1, SLC44A3, SLC27A1, CDS2, IDI2, PIP5K1A, ACOT8, STARD5, MMUT, PLA2G2E, MBOAT7, SLC27A5, AKR1C3, PEX11A, MMAA, ABCB11, VAPA, TGS1, GLA, APOE, MVK, SREBF1, SGMS1, ELOVL6, INSIG2, PNPLA3, PLA2G4C, HMGCS2, NEU2, PIK3R2, PIK3CB, PTGDS, MED27, ARSF, STS, CERS4, HSD17B1, ALOX15B, HADH, SEC24A, AGPAT5, HADHA, ELOVL3, ASAH1, PLA2G5, SGPL1, BMP1, CYP4F11, POMC, LPA, TBL1XR1, ABCG8, ARSJ, SCP2, OSBP, ANGPTL4, PPP1CA, HPGDS, CCN2, APOC2, MED11, PI4K2A, CHKB, CHPT1, SC5D, AGT, SLC10A2, SPTLC1, SLC25A1, CPT1B, CERS5, P4HB, NFYC, PNLIP, FABP4, MGLL, ENPP7, DECR1, AKR1D1, SLC25A17, CYP7B1, SDC1, CYP1A2, PRKACG, TPTE, PIK3R1, PISD, GLB1, CYP21A2, NEU1, ABCD1, MED10, MCEE, PPARGC1B, PDSS2, LDLRAP1, CYP17A1, HSPG2, PPARA, GLB1L, LTA4H, APOA5, PLD2, ANKRD1, FDXR, CYP8B1, IDH1, FADS1, DGAT2, PRXL2B, SLC44A2, PLA2G4E, DHCR7, HEXA, ALAS1, ABCG1, SUMF1, MED24, CYP4F22, SQLE, ACSL4, MED13, ACSL6, SEC24C, ABHD5, CYP11B1, PLD3, HSD3B7, MED21, GGPS1, MED31, KPNB1, MTTP, SREBF2, VAC14, NRF1, MED18, SLCO1B3, MBOAT2, PLIN2, COQ3, PPM1L, APOA2, KDSR, RGL1, PIKFYVE, LPCAT2, INPP4B, PLA2G1B, CH25H, AKR1C2, SYNJ2, PHOSPHO1, CYP1A1, EBP, INPP5E, TBXAS1, EP300, LIPE, SLC44A5, PPARGC1A, PLA2G3, CYP27B1, SPTLC3, PIP4K2B, LPCAT3, MED30, SLC44A4, CEL, SPHK1, MED22, CYP39A1, NPC1L1, HADHB, PPARD, CERK, PTDSS2, TEAD2, MBTPS1, PLD4, SLC25A20, INPPL1, TEAD1, GBA2, CRLS1, RORA, LIPC, WWTR1, MBTPS2, CERT1, NCOR2, CYP11A1, HELZ2, PIK3CG, AGPAT4, IDI1, G0S2, LBR, MTMR4, SIN3B, ALOX12B, ACER2, CYP2C8, PLA2G6, ACAT1, CYP51A1, PLA2G12A, ACER1, ARF3, CYP24A1, SMPD4, TECRL, GPD2, ASAH2, STARD6, CERS2, GALC, PLBD1, NEU4, NR1D1, MED29, CSNK1G2, ME1, PLA2G2D, INPP5K, ACADS, SUMF2, SGPP1, MBOAT1, BCHE, NCOA1, TECR, LPCAT4, SCAP, PTDSS1, CLOCK, MTMR7, FABP6, MTMR6, HMGCR, ACLY, ALOX15, NFYA, ECHS1, MED6, GBA3, TPTE2, PI4KB, CBR1, ACHE, CYP27A1, GK2, BMAL1, MED14, SLC10A1, PTGS1, SEC24D, CETP, GC, TXNRD1, LTC4S, SMARCD3, LHB, ARF1, ACADM, ACSL1, DEGS2, ECI1, ABCC3, GK3, PI4KA, APOA1, ARSA, MTM1, CYP46A1, NCOA6, PLD1, PNPLA2, PCCA, TNFRSF21, ALOX12, SLC44A1, PTGR1, GGT1, CYP4F8, SACM1L, CYP4F3, PIK3CA, ARSG, MED12, ARSD, LSS, GPX4, MED19, GPD1, SAR1B, CLPS, PIK3CD, TIAM2, CYP2J2, AKR1C1, FDFT1, LPIN3, MED16, CHKA, CYP2C19, UGT1A9, PLD6, TEAD4, ALB, MED20, PTGIS, HEXB, LCAT, PCYT1A, SPTLC2, ACAA1, SYNJ1, MED26, PGS1, GPX1, ELOVL5, MTMR2, LPIN2, CYP4F2, CYP2U1, NCOR1, FIG4, SRD5A2, AGPAT2, GK, ABCC1, ARSH, ACSL5, ACOX2, CYP1B1, COQ7, PLA2G2F, SPHK2, ACADL, HACL1, STARD4, ACOX3, AGPAT3, APOB, NEU3, PEMT, GPAT4, PPARG, MED17, CAV1, PHYH, ABCB4, FDPS, COQ2, ALOX5, DEGS1, SEC23A, SLCO1B1, NCOA2, ARSK, CDIPT, PIP5K1B, CERS1, MED4, PIK3C2A, RAN, SRD5A1

Column: media-4.xlsx-1_Lists_of_Genes_Studied-Unnamed_4
Genes (1133): SPTLC2, COX6A2, MRPL27, SLC25A23, TRAP1, TMEM70, MCEE, NIPSNAP2, CHCHD5, COX7B, MRPS12, RHOT1, HADHA, MTHFD2L, SARS2, GRHPR, RTN4IP1, ABCD3, MTG1, SIRT4, ROMO1, ACSS1, PEX11B, SLC25A19, MCCC1, GARS1, YBEY, UQCR10, DHRS2, FTH1, MRPL28, TST, HTD2, TWNK, FTMT, BOK, CYP27A1, ALAS2, OXCT2, COX6C, HAO2, MRPL15, DARS2, HINT2, MIGA2, CA5A, LACTB, FDX2, MALSU1, TRNT1, SUCLG1, CMC4, SLC25A28, NME6, MOCS1, THEM5, MICU2, NIT2, IVD, SERAC1, ADCK5, GTPBP3, TIMM9, COX10, ACCS, SLC25A10, CCDC51, MSRA, SELENOO, CCDC127, ACAD11, UQCRH, ACAD10, TMLHE, PDSS2, MTCH2, ATP5MC1, DNAJC15, CPT1C, NDUFS1, UQCC3, COX7A2L, MTO1, SLC25A29, SLC25A40, MIPEP, FXN, PTPMT1, CMC2, SDSL, MRPL34, RFK, SDHAF1, PLPBP, ABCB10, PTRH2, ETFA, CHCHD6, METTL8, COQ9, TACO1, ABHD10, CYP24A1, LYPLAL1, NDUFB11, RTL10, SUOX, HSCB, SLC25A6, NUBPL, ATPAF2, POLG2, DNAJC28, NDUFS6, ACSF3, CLPB, TRIT1, MTERF2, CISD3, ECI2, AHCYL1, MTX1, ALDH6A1, ATP5PB, PRELID2, METAP1D, MTRF1L, FPGS, ADCK2, PGAM5, SSBP1, COQ3, ACSM2A, GLRX2, PCBD2, ECI1, MRPL14, ALDH3A2, NDUFB1, COX18, PARS2, SLC25A44, GSR, MUTYH, PRSS35, SIRT5, ATAD3A, FASTKD3, NDUFS3, MTERF4, ANGEL2, MSRB2, PXMP4, COQ5, PISD, AGXT2, SCP2, MRPL9, MAIP1, MTPAP, BPHL, CKMT2, SLC25A27, NDUFV3, ALDH4A1, TIMM23, ACOT7, PET100, MRPL45, SLC25A11, ECHDC2, SCO1, RPUSD4, NIT1, PRIMPOL, MRPL46, NDUFAF7, SETD9, SOD2, PLSCR3, ANTKMT, MRPL48, NDUFA7, PRDX4, COA4, PARK7, SLC25A14, ACAA1, TSFM, PICK1, RSAD1, PUSL1, LONP1, MRPS31, NUDT2, COMT, NLRX1, SLC25A48, RNASEH1, UQCRFS1, CHDH, ATP5MF, LYPLA1, CASP8, ATP5PF, FAM162A, DBT, PDK2, ETFRF1, GLS, BDH1, ALDH9A1, CDK5RAP1, OXNAD1, SUCLA2, SLC25A30, PPTC7, ACACA, AFG3L2, PIF1, DTYMK, SPG7, RIDA, GFER, SLC25A41, UQCRB, NDUFB2, SAMM50, TMEM11, ALDH18A1, AIFM1, TIMM8B, TSTD1, EXOG, ATPSCKMT, HSDL2, MRPL42, HEBP1, TIMM8A, PRDX6, CARS2, CHCHD2, GLRX5, MTHFD2, ATPAF1, HAGH, ALDH2, FUNDC1, MCUB, PUS1, ATP5MG, CHPT1, CSKMT, METTL5, NDUFA9, ATP5MJ, CYC1, ABCA9, TOMM5, SFXN1, MTFP1, MPC1, BNIP3, OSGEPL1, MRPL49, SLC25A26, ACSM4, DLD, PC, RDH14, ATP5ME, COX14, MIGA1, DMPK, MRPS33, MRPL35, SLC25A42, TIMM50, ACOT9, ACSF2, GLOD4, UCP2, HIBCH, DUT, NTHL1, DMGDH, ACOT2, COX5B, NDUFA12, OXR1, CYP27B1, TMEM186, NUDT6, MCRIP2, ARF5, CYP11B1, PRELID3A, UCP3, MTFR1L, MRPL38, SLC25A1, BCL2A1, GPX1, SIRT3, MRPL41, GTPBP6, ACADL, MT-ND4, LRPPRC, SLC25A52, CRYZ, SLC25A45, NADK2, NAXE, ALAS1, MIMS1, QTRT1, MLYCD, ACADS, ACAA2, ARMCX1, HIBADH, CYCS, COQ4, UNG, MTARC1, BCKDHA, PHYH, NAGS, TIMM44, ARG2, AIFM2, APEX1, TIMM29, NDUFA3, TIMMDC1, GADD45GIP1, DHX30, HMGCL, NDUFV2, PANK2, COA1, ATP5MC2, YARS2, PITRM1, NUDT19, MGST3, TOMM22, TIMM17B, AGPAT5, TRMU, MRM1, BAD, MMAA, ATP5PD, PXMP2, LYRM2, SQOR, SPRYD4, FKBP8, TIMM21, CA5B, NDUFC2, NT5M, CASP3, POLG, NDUFAF8, NDUFA8, GDAP1, NDUFB9, UQCRQ, COASY, TSPO, METTL4, NT5DC3, PTCD3, SLIRP, PARL, NME3, ECHDC1, ACADM, NOCT, NDUFC1, SLC25A43, NSUN4, LYRM1, OPA1, RHOT2, NOA1, VPS13D, MGARP, PMPCB, MICU3, CBR4, TIMM17A, DHRS4, MRPL39, MT-ATP6, ATP5F1C, GFM2, TRIAP1, MRPL13, TRMT10C, STOML2, AMT, MRPS7, ETFBKMT, ADCY10, MRPL18, PPIF, ALDH5A1, ISCA1, BCL2, LDHAL6B, HEMK1, FAHD1, OXA1L, PLD6, ACADSB, MTRES1, ME2, HARS2, SLC25A38, PDF, MACROD1, SLC25A25, MRPL11, GTPBP10, SLC25A18, VARS2, DHRS7B, NUDT8, ABCD1, SARDH, CYB5R3, SPATA20, MRPL40, IDH2, MRPS15, CKMT1B, AGMAT, HSPA9, STAR, ARMCX3, GSTK1, NDUFB8, OCIAD2, WARS2, LYRM9, MFF, XPNPEP3, SFXN2, SLC25A21, HINT3, ALDH1B1, PDP1, ALKBH1, C2orf69, OPA3, ACAD8, MECR, MICOS10, L2HGDH, DLST, SFXN3, SCO2, SLC8B1, NEU4, MTHFD1L, PPA2, PMAIP1, CPOX, SUPV3L1, RECQL4, COA6, KMO, GCDH, PYCR1, GPAM, ABCD2, QRSL1, MTERF1, ATP5IF1, IARS2, UQCC4, SDHAF4, NDUFB6, SNAP29, COA3, ALDH1L2, MT-CYB, SLC25A22, PNPLA8, NIPSNAP3A, ECHS1, PABPC5, MRPL43, NFU1, MAOB, MRPL17, DMAC2L, COX15, OSBPL1A, SLC25A3, GRPEL1, DECR1, ALDH1L1, OXCT1, NDUFAF4, ACSM5, MFN1, NDUFAF6, LACTB2, PRXL2A, PTGES2, PRODH2, DNAJC30, C8orf82, PTCD2, METTL17, MRPL37, CISD1, COX5A, LARS2, FASN, BLOC1S1, TOMM20L, RMDN3, BCS1L, GLYAT, DIABLO, POLB, GRPEL2, MTHFS, ACSL1, LIAS, PRODH, DMAC2, MICOS13, MRPL53, LDHB, TRMT5, LAP3, GLS2, MRS2, OGDHL, RPUSD3, MRPS2, OMA1, PCK2, ATAD1, MRPL19, NDUFB10, SLC25A46, NIF3L1, ARMCX6, DCAKD, IDH3G, C6orf136, MRPS5, MPC2, MRPS27, MARS2, PHB2, SDHAF3, STARD7, BIK, CHCHD10, HDHD5, TFAM, PRDX3, SDHB, MCAT, COX8A, SLC30A9, COMTD1, TRMT1, ARMC10, MCUR1, UQCC1, HINT1, COX7A2, FBXL4, NUDT9, MRPS10, MGME1, MPV17, ISOC2, AKAP10, PRORP, MPST, NDUFS7, FHIT, ACO2, MRPL58, ISCU, MT-CO3, KARS1, GATM, COX7A1, ATAD3B, FKBP10, TEFM, DCXR, ELAC2, BBC3, VDAC3, EHHADH, COXFA4, MT-ND3, C1QBP, TOMM40L, GLDC, AURKAIP1, RDH13, AKR7A2, THEM4, BCL2L2, MIEF1, AMACR, FDPS, USP30, FABP1, MIMS2, MCCD1, IDI1, TOP3A, GOLPH3, NDUFA6, SYNJ2BP, STX17, SEPTIN4, NFS1, HTRA2, BCKDHB, MT-ND1, SMDT1, AUH, TXN2, FASTK, DHODH, PAICS, HMGCS2, MRPL51, ACSM2B, TOMM7, NARS2, DUS2, MRPL22, ATP5F1B, BOLA3, MTIF3, CRAT, FASTKD4, CYB5B, LETM1, EPHX2, MRPS26, CHCHD3, PAM16, IDH3B, CMC1, BCKDK, GLUD2, ARMCX2, ACAD9, PDE12, OXLD1, ATP23, NDUFS8, MSRB3, NDUFS4, ECH1, GLYCTK, TMEM14C, LETM2, CKMT1A, ATP5MK, DHTKD1, NDUFAF5, TIMM13, HOGA1, KYAT3, SLC25A12, ACAT1, MRPS18C, MAOA, PDK1, MRPL57, CBR3, AK2, CHCHD4, DMAC1, SMIM8, APOOL, MGST1, MRPL3, NME4, DNLZ, TOP1MT, COX6B2, TCAIM, ECHDC3, TRUB2, SUCLG2, MRM3, PDPR, SLC25A35, TOMM6, CAT, GSTZ1, SFXN4, ACADVL, MRPS34, ADHFE1, PDHB, COX8C, TK2, DLAT, MPV17L, HSPE1, MPC1L, HIGD2A, OXSM, GATB, AGK, SLC25A37, COQ6, SDHD, MRPL1, SLC25A15, HSD17B10, ATP5F1D, LIPT1, ATP5PO, NDUFAB1, GOT2, UQCR11, PRKACA, SLC25A32, ETFDH, ASPNAT, OGDH, CASP9, NRDC, AIFM3, CPT1B, MARCHF5, TFB1M, SLC25A20, CLPP, COQ7, ACLY, RCC1L, ATP5F1E, TDRKH, MYG1, HSDL1, COA5, DHRS1, MRPS18B, NNT, ABCB6, DGUOK, TXNRD2, ABHD11, PRDX5, MRPS14, MTFMT, PRELID1, EARS2, OGG1, SLC25A24, PPM1K, RAB24, BCL2L1, IMMP2L, ME3, SDR39U1, IFI27, HADH, NIPSNAP1, VWA8, MMAB, CPS1, RARS2, ADCK1, ACOT11, NDUFB5, ENDOG, FMC1, PRKN, MIEF2, MRPS22, MRPL23, FLAD1, MRPS24, NDUFAF1, EXD2, NSUN2, IMMT, COQ10B, RBFA, POLDIP2, CPT2, SDHA, MRPL47, MTERF3, SHMT2, GPD2, ERAL1, TMEM177, PHB1, COX19, CMPK2, SERHL2, MTX3, COQ2, NDUFB4, TOMM20, HSD17B4, DBI, SLC25A16, ETFB, GRSF1, MRPL24, AADAT, NDUFA11, METTL15, THG1L, COX6A1, COQ8A, NDUFAF2, ACOT13, YRDC, MT-ATP8, RMDN1, ALDH7A1, GATC, PDHX, ACSM3, MRPS17, OAT, UQCRC1, MRPS35, MRPL54, SLC25A13, HADHB, SMIM20, MTRFR, DDX28, PDSS1, PDHA1, TFB2M, FASTKD5, DELE1, TIMM22, MRPL44, TXNRD1, COX4I2, NDUFV1, COQ10A, GATD3, PET117, MPV17L2, LDHD, GPT2, CYP11A1, PRDX2, C5orf63, LYRM4, NDUFS5, CEP89, PCCA, NDUFA10, DNA2, MRPL52, MCL1, SLC25A47, CS, MRPL10, PDP2, CRY1, MIX23, FECH, CRLS1, MRPS18A, COA8, GPX4, ATP5MF-PTCD1, STYXL1, PNKD, MCU, OTC, MRPL36, GFM1, FOXRED1, NMNAT3, NDUFA2, MRPL55, MFN2, TIMCC, NSUN3, MAVS, HSPD1, DNM1L, BAK1, GCSH, PIGBOS1, TIMM10, LETMD1, TAMM41, DNAJC11, CHCHD1, FIS1, IDE, TRMT61B, HSD17B8, MTRF1, TMEM126A, DNAJC19, AFG1L, LIPT2, AARS2, MRM2, COX16, MYO19, AASS, MRRF, HCCS, NT5DC2, SLC25A33, PGS1, TOMM34, FH, COX7B2, REXO2, MT-CO1, GPAT2, COX11, ACP6, SPHK2, SOD1, MRPS30, PYCR2, MRPL33, CLYBL, NDUFA13, NIPSNAP3B, ISCA2, SPIRE1, DNAJC4, FAHD2A, COXFA4L3, ACSS3, RAB5IF, UCP1, TIMM10B, MTCH1, BAX, NDUFB3, MUL1, ALKBH7, PNPO, HDHD3, CLPX, BCL2L10, MRPS28, MRPL4, MRPL16, MRPL21, MTX2, VDAC1, GUF1, ECSIT, MRPS23, PRELID3B, MRPS16, ATP5F1A, MT-ND5, MICU1, EFHD1, ETHE1, MDH2, DAP3, DGLUCY, MT-CO2, C15orf61, HIGD1A, MTIF2, BCL2L11, POLRMT, MMUT, SLC25A31, PYURF, ACSM1, SLC25A36, COA7, MTFR1, PNPT1, D2HGDH, SLC25A4, PTGR3, NDUFA5, HTATIP2, FDXR, FAM185A, MTFR2, ACSL6, PTRH1, FARS2, KGD4, MCCC2, PDE2A, TMEM126B, GCAT, THNSL1, MISO1, CROT, STOM, SPHKAP, RMND1, MRPL2, NDUFB7, NDUFAF3, PDK3, PPOX, TTC19, NDUFA1, BOLA1, TUFM, MRPL12, LIG3, SLC25A5, NLN, MRPL30, OCIAD1, MRPL20, SURF1, COX6B1, PDK4, TOMM70, MRPL32, MRPL50, AKR1B10, GLUD1, APOO, GUK1, SLC25A39, AGXT, PINK1, PLGRKT, NDUFS2, CHCHD7, BNIP3L, BCL2L13, UQCC2, TRMT2B, SDHAF2, GHITM, FASTKD1, MRPS21, IMMP1L, NUDT13, MRPS9, NBR1, MRPS25, NGRN, CYP11B2, SUGCT, TARS2, LYRM7, CCDC90B, MMADHC, MT-ND4L, UQCRC2, HPDL, PREPL, PTCD1, ARL2, BID, FDX1, AKAP1, ABCB7, COX7C, CPT1A, YME1L1, RPIA, POLQ, COQ8B, TMEM65, DNAJA3, AK3, FASTKD2, PCCB, SND1, TMEM205, VDAC2, MT-ND6, BCO2, TOMM40, MRPS6, COX4I1, SPR, ABCB8, ATP5MC3, ABAT, ACOD1, PMPCA, PDHA2, AK4, BCAT2, COX17, FUNDC2, SFXN5, IBA57, SPATA19, QDPR, COX20, AGPAT4, SLC25A34, SLC25A53, SDHC, IDH3A, NAXD, ACACB, SLC25A51, MTARC2, MTG2, NUDT5, MT-ND2, MRPS11, TMEM143

Column: media-4.xlsx-1_Lists_of_Genes_Studied-Unnamed_5
Genes (1180): TAP2, RABEP1, SNX3, HNRNPF, YY1, SNRNP70, SRPK2, SNN, OCLN, TRIP10, CHKA, NEDD4L, DISP1, MAPKAP1, TIMP2, HYCC1, UBTF, RPL4, PRKAR1B, AMBRA1, SUFU, ADRM1, CRY2, ELAVL1, BAALC, NUMB, MPDZ, BBS5, PRNP, MASP1, SMAD4, SCN9A, PDILT, NKAP, PKIA, AMPD2, CDC37, SUPV3L1, ABCC8, BIRC5, CDK6, CPSF6, CDH6, GAP43, TNNT2, CXorf51A, ITPKA, SLC6A1, SLC17A5, IBSP, STRADA, NBPF15, ALDH1A3, ITIH1, GTF2E1, RNF168, AP4M1, ABI2, ALDH7A1, DDX1, FARP1, NFE2L2, SMAD2, DCPS, BAZ2A, PTPRM, BBIP1, RALA, CD247, PTGIS, CMTR2, NAA10, UXS1, KRAS, POLA2, BAK1, ESR2, YWHAZ, LMOD1, CST5, RRAD, CDC20, CDC26, IGF1, DARS2, ADGRG1, PPP1R3B, MALT1, NFKBIA, HPRT1, NUP133, RNF126, API5, VPS25, CCNE1, RPS6KA1, SEC13, CSF3, ZAP70, MORC2, CCND3, HSD17B10, REG3A, APP, HYPK, PIN1, ATG9A, EIF1, BID, SDC2, C1R, GPR179, TNFAIP3, TPT1, FOXO4, IZUMO1, BCL2L1, TSN, TGFBI, MMACHC, ADAMTS5, H4C1, G3BP2, CYLD, ATG3, GNB5, PRPF4, TCERG1, SAE1, WBP4, FHOD1, FGF2, TSNAX, ACP3, RBBP7, HIF1A, CEP152, CD320, CEP192, DPP8, TAF4, MAP2K6, TMSB4X, TGFBR2, KCNQ1, BCL2L10, MAP3K9, ANGPTL3, ROBO3, GGA1, PTHLH, IDUA, DNMT3A, PCLAF, DUSP14, NHERF1, AURKB, P4HA1, KIR3DL1, OGT, RND3, TXNIP, NR1D2, PLXNA1, TIRAP, KCNAB1, XPC, PCSK9, GPIHBP1, CTNNB1, FCAR, KIF7, COX17, ETS1, SLC4A1, IFNLR1, MTHFR, PLCB3, ABCD4, CD19, GDNF, CIAPIN1, STARD3, FLNA, BSCL2, THEM4, ALKBH8, NCK1, F10, KIT, BNIP3, CD3E, PRPF19, RB1, TUBA1B, ALOX5, MID1, KRIT1, GRB14, CASP3, RTN4, POP7, FOXC2, DCLRE1C, GC, ATL3, CDC23, STAMBP, BMPR1A, NCF1, KNL1, A2M, PTTG1, MMP2, DDX19B, CXCR4, NEUROG1, ADPRS, STK3, CA9, SNCB, DMP1, ALCAM, UBA3, LTBP1, NEFM, AIFM1, BBOX1, CTDP1, ATP7A, H2AC4, TCIM, DUT, FLT3, ILF2, HNF1B, CHCHD4, PRLR, OGG1, IRF3, AMBN, SRRM2, RBX1, CDC40, XRCC4, RASIP1, MLH1, PAK1, XPA, S100A16, MSL1, CLPB, A2ML1, TDG, SRSF1, ADK, KDM5A, METAP2, SF1, ANAPC15, DUSP29, CPLX1, GPHN, WRN, RPL10L, PLOD3, TRPV5, DDX3X, CLIC2, NIFK, RPL24, SMPD1, FRAT1, AP1G1, SP1, EME1, SF3B6, ITGB2, BUB1B, ANAPC1, VRK1, FASN, RPA1, CBS, PTGES3, TGFB1, GORASP2, COL4A2, PDE5A, HARS1, GABRA1, GATM, ETF1, SLC9A1, BCL2L11, TAF5, CYBRD1, CGAS, SRRM1, STK4, CHEK2, ADAR, NKX3-1, ADARB1, MSL3, MLLT3, NFATC2, NT5C2, PPARGC1A, CCM2, EHMT1, SNRPA, IPO5, PAK2, STATH, NELFE, POU2F1, VTN, POLD2, DOCK2, CASK, PPARG, TYMS, GAB2, NPM1, ERBB2, TARDBP, BST2, OCRL, PRDM2, HMGA1, STAT4, MDM4, SRSF7, ATG2A, DCLRE1B, RELA, YY2, ESCO1, CDKN1A, F13A1, VCP, POLRMT, CD69, CDC25C, AGO2, PI3, PSEN1, CD79B, DMC1, ARFGEF1, MAT1A, MARK2, ABL1, PAWR, USP14, PLAU, TK1, WASF1, NAA15, PDLIM3, CALM1, TAF1, CTBP1, MYC, MASTL, SPI1, KITLG, NOVA1, KMT2E, PRND, PFKFB2, WWP2, CDC27, FIS1, APOC2, PML, FUBP1, H1-0, INHBA, ZMYND11, TRPV1, CRYAB, DLG4, ITGB6, MLLT10, PANX1, TTN, ITGA2B, DDX4, SNAP25, SPTY2D1, SMAD1, PHB2, VEGFB, ATF7IP, CRADD, NDST1, KHSRP, HMGB1, UBE4B, CA8, PPP3R1, ANK2, BCL2, CCL11, EIF5A, GGCT, GFER, MYCN, RXRA, CDKN3, FUS, SDC1, TAF10, HSBP1, TNFAIP6, HDAC8, ESRRB, TOP1, DAAM1, KDM6B, HIKESHI, SDC4, NOLC1, ANP32E, ROGDI, SF3B1, H3-3A, VAPB, ATXN3, TNNI3, MYOM1, SCN2A, MBP, PLAAT3, EPB41, ING1, RPLP2, POLR2A, NCBP2, WEE1, CGA, KDM5B, CACYBP, AASDHPPT, TGM3, TP53BP2, AGER, GADD45A, MCM2, RPP25, PSPH, UBE2W, GPSM2, LYN, ASH1L, PXN, KLF4, TNPO1, MMUT, TRPV6, CD2BP2, ADRB2, CAPN3, GLB1, SLC25A24, RAB6A, CCNH, FANCF, SERPINA12, KDM7A, SEM1, DDX6, ANAPC7, MCL1, PPP1R2, PLK1, TAF6, XRCC6, SND1, ANXA2, UPP1, TSC1, UROD, PA2G4, BASP1, SOD1, GSTA1, UPB1, DTD1, MCOLN1, SERPINB5, INIP, TRIM25, UGDH, TRIM56, ARTN, UBA2, AHSP, STAG1, TLK2, ANAPC5, BECN1, CNOT10, HMGCR, MMP7, CCL26, NABP2, PPP1R11, SMG9, CDSN, TNRC6C, ATMIN, UPF1, HTN3, ACE, CD44, RMI2, SYNPO, ESR1, OSBP, QKI, SOS1, MX2, G0S2, FBLIM1, PAK4, EZH2, FGF13, CAD, PPP1R8, SMG7, SFTPC, FERMT3, OGA, ANO10, STAM, ID2, PPP1R3A, VPS36, CRK, NPPB, AKAP5, ITGB3, BRD4, MICAL3, NOD1, PKD2, PRB4, VDR, MAPK7, PYCR2, CDKN1B, CAST, DAG1, MEF2A, NONO, SUV39H2, FOXO1, MBD2, CHMP3, SURF6, PCOLCE, SQSTM1, AR, CREBBP, U2AF1, DSG1, MUC1, COL4A4, SNRPD3, IZUMO1R, CLEC3B, RB1CC1, AHCTF1, ATG4B, SLC22A17, SERPINA1, AMOTL1, STX17, STIM1, RPLP1, NPPA, CDK9, CDK2AP1, RANBP3, CD4, PIK3C3, TMEM106B, SNRPB, CSN1S1, SH2D1A, PRKRIP1, HTT, ANKRD27, IRAK1, CREB1, DDIT3, COL10A1, HNRNPM, DROSHA, SAA1, PTPN7, EZH1, EP300, ACTR8, RXRG, SULT1A3, GALT, DAP, GINS1, KHDRBS1, GRIN2B, TRIAP1, E2F1, PPP1R12A, PITRM1, HADHA, IRS1, RNASEH2C, GHR, COPS5, CALCOCO2, PAFAH1B1, IPO13, XPO5, FOXA2, NCOA3, LCK, ITGB1BP1, GUCA1C, ADORA2A, GCH1, HSD17B1, RNF125, CDKN1C, HSPB6, SNW1, CXCR1, SMG5, APBA3, ODC1, CASP7, MAP4K3, TMPO, ORC5, SSB, EIF1AX, NEIL1, UHRF1, RAB11FIP2, DLL4, SERPINE1, NR1H4, KCNQ4, SPP1, WAS, HTRA2, L1CAM, UBE2G2, TAF2, MEPCE, CST3, PTEN, YARS1, LONP1, ADD2, HSPA1B, NUFIP1, NR3C2, RAN, BCR, XRCC5, OLAH, IGFBP2, HTRA3, VHL, SLU7, DPP6, ZFYVE9, CGB3, PTK2, NRG1, KRT5, MX1, S100A4, EMILIN1, SRC, LOXL2, BRCA2, PEX5, TEPSIN, GDF5, PITPNA, NFATC1, AFF1, CCNB1, DCD, UBA5, CARMIL1, LTF, TAP1, DIABLO, VIL1, FBXO4, DOT1L, BRD1, LGALS8, HOXB1, PTPN2, FZR1, TGS1, MAPT, SRP19, MAT2A, NFKB2, PHF20, SPRR2E, ADD1, LGALS3, NFRKB, FERMT2, UBR5, OAZ1, EIF4EBP2, SDC3, IRF5, RAP1GDS1, SRPRA, ASPSCR1, HTRA1, AHR, EIF4B, NXF1, SNX18, ADORA1, PNPO, NARS1, CUTA, MAP1LC3C, FKBP5, NCOA2, SVBP, CCL28, PUS10, TREX2, LMAN1, SMAD3, COL7A1, RPA2, VIM, NKD2, SPEN, CALR, CAMP, ACTB, ITGAV, HNF1A, PHF2, SERBP1, PTCH1, PIK3R1, TTC8, GMPS, ARPP19, GMNN, CPEB3, MAPK3, SEPTIN4, BIN3, TP73, CITED2, AGT, FGF12, XYLT1, NTRK2, TRAPPC4, ABCC9, CCND1, SGPL1, CDKN2A, FKBP8, BBS4, GNAQ, NUP98, DARS1, RASSF1, GRK6, ALDH9A1, PDGFB, BMP7, TOLLIP, FMR1, NRAS, TG, DKK4, NEDD8, LMNA, EIF4EBP1, STON2, CERT1, GAB1, MAOA, AXIN1, ABCD1, EIF4A3, IYD, UAP1, IKBKG, BCAT1, PAICS, MAX, ARSB, CASQ2, H2AZ2, WIPF1, TCF7L2, APLF, KDM6A, S100B, DYRK1A, PPP1R15A, ATG16L1, ITGB1, RORC, TRPV4, NUP50, BRCA1, GSK3B, SUGT1, KARS1, KLHL20, NSD2, DYNC1LI1, EIF2D, PDX1, LILRA5, ACOT2, NUP153, ZNF593, MMADHC, EPM2A, MET, PRKN, SLC2A1, KLF1, EPRS1, UBE2Z, SH2D3C, MMP1, ARID4B, SEMA4D, INSM1, FUT8, UBE2E1, PIP4K2B, SNF8, TERF1, ULK2, IAPP, RCOR3, PRDX4, STAT2, GABRG2, HDAC4, CTSA, MAP3K7, MAPK1, LATS1, SUB1, ZNF106, PABPC1, RAD51, AP1B1, NLGN3, ABO, TAF15, RICTOR, ASCL1, RAD52, SESN2, PGR, SLBP, NMNAT1, ATP2B1, CBX1, EIF4E, CD3G, DPF2, NR1I2, SNCG, BRD3, SLC39A4, MAP2K4, INCENP, KCTD5, F2, TRIO, MTRR, DRAXIN, RCHY1, FHIT, PPP3CA, FDFT1, DLL1, UBTD2, PSIP1, OPTN, FXN, COG4, PCP4, IFNAR1, PHYH, SPON1, SOD3, ZC3H12A, VAMP2, PLS3, MANF, DDX39B, ACTL6A, COTL1, RPS6KB1, MAD2L1BP, SMO, PIN4, PRAG1, UCHL3, KCNE3, UPF2, PTBP1, MED23, CHFR, TCN1, UNG, USP7, CDC34, EFNB2, SULT2B1, SNCA, MAPRE1, KLC1, STAT1, EIF2AK2, PRM2, ANXA1, RAD23A, SECISBP2, KMT2A, YAP1, TMEM67, MTSS1, PAX8, B4GALT7, GTF2F1, PLXNC1, RHEB, CACNA1S, TNNI2, CCL21, VWF, TRPV3, SNX9, ZWILCH, CLIC4, FEN1, CPAP, CFTR, CIRBP, PRC1, RSPO1, GINS4, USP8, EGFR, GABRB3, ALDH4A1, SHOC2, MZF1, MCFD2, PADI4, RAMAC, DICER1, EPHA2, PLAAT2, CLPP, CD3D, SLC12A2, PTN, DAXX, RAC1, GEN1, EML4, CDK12, PGM1, CASP9, SPOP, PTMA, HRAS, NR3C1, CPS1, AURKA, F9, AKT1, DFFA, TP53BP1, PAH, XIAP, CLIC5, DNM1, FCER2, COL17A1, UBQLN2, MYOZ1, LDB3, RNF111, REG1A, S100A5, AMBP, MDM2, SPTA1, BAG6, RBM8A, KNG1, TRPV2, TNK2, KIF11, AFF4, PAGE4, BLNK, THEM5, SPAST, LOX, TP53, PIM1, TJP1, ATAT1, GOPC, ADSL, SUMO1, ARF6, HNRNPA1, HSPA5, RTN3, PHF8, DHPS, HCK, SMARCAD1, GEMIN5, MECP2, CRMP1, PRKAR2A, RBM7, ANAPC16, ELK4, TCAP, FCHO2, ADAM10, RGS6, BLM, HBEGF, COL9A1, CENPB, GATA3, H2BC11, APAF1, DKK1, TNFRSF13C, PAX5, NBN, PIAS2, RYBP, FMNL2, U2AF2, DBNDD1, AVPR2, EZR, MTOR, SERPINF1, HCN4, EIF4G1, TGIF1, PSMD4, RNASET2, APC, SNUPN, KRT14, NUDT5, BRDT, FGA, SIAH1, CETN2, CRPPA, SERPINA10, STEAP3, P4HTM, AKT2, GINS3, OSBP2, SERPIND1, GHSR, BAX, PQBP1, CD8A, DBF4, MAP2K7, CUL2, NUCB2, DDX23, STING1, CAPRIN1, MAGI1, RAF1, CASC3, DNAJC24, JAG1, MLYCD, CSTB, HJV, MICA, ZNF274, BRAF, VAV1, LLGL2, NUPR2, LDLR, EPN1, NELFA, HNRNPA2B1, GPC1, ROCK1, QARS1, IL6, TTC7B, FCER1G, HMGA2, AGO1, SORT1, CANT1, EMD, FOS, ANAPC4, SH3BP5, NLRP1, NCBP1, LAT, TOB1, EDC3, RGS7, MMAA, ANAPC2, BBS9, FLT4, CBY1, XCL1, SOST, PPM1A, NPC1, AZIN1, CHCHD5, BAG4, FNTA, PEX19, CA6, GLI3, CDC16, FOXM1, KISS1, CD79A, HDAC1, PAXX, NOTCH1, TRNT1, DPYSL5, OTUD7B, KCNE1, P4HB, ERP44, GLS, PAGE5

Column: media-4.xlsx-4_TAX1BP1_neighbors-Neighbor; media-4.xlsx-4_TAX1BP1_neighbors-Neighbor_1
Genes (81): HSPA13, HMGN4, IPO5, ATXN1, CCDC91, CSNK2A1, ZNF12, UBQLN1, ACLY, HNRNPK, CARNMT1, NECAB1, TM9SF2, UBA3, QNG1, DCTN4, CAP1, SEC22B, PLCB4, PSME3, CLTC, HSPA9, GPALPP1, FAM120A, EPRS1, YTHDF3, ORC4, CRKL, FBXO28, STT3A, ACTR3, KPNB1, RBM8A, VAPA, SMARCA1, PKIA, RSRC2, NUS1, CAPRIN1, ERGIC2, ME2, BICD1, VMA21, PPP6C, ARMC10, ZDHHC15, STX12, MTO1, RAD23B, TFG, STARD7, ZDHHC6, CAB39, TMEM184C, MBNL1, SLC25A26, SRP54, CUL3, AP3M1, UBE2A, PPP2R5C, CDKL2, DAP3, ARIH1, WDR41, BRMS1L, MARCHF5, ASNSD1, M6PR, PANX1, FYTTD1, UBA5, PSMC2, BNIP3L, TSEN2, UBLCP1, CLINT1, RAB14, VAMP4, SNX25, AGFG1

Column: media-4.xlsx-5_ADAMTS19_neighbors-Neighbor; media-4.xlsx-5_ADAMTS19_neighbors-Neighbor_1
Genes (30): STRIP2, TYRP1, IFT54, NHLRC1, EXOC3L2, SEPTIN3, UBE3D, CFAP96, RBP3, DCPH1, TNK1, DAW1, SCN3A, AKAP6, ARHGEF3, NAALAD2, INSM2, NNAT, TCHH, NPY1R, RTEL1, ATL2, TDRD5, SAMD5, ARMC2, LRRN4, CRHBP, PRPH2, EYA1, EID3

Column: media-4.xlsx-6_SNCA_neighbors-Neighbor
Genes (34): KCNIP4, COPZ1, RAB3C, MTMR4, CNTN6, TBC1D30, FAR2, HYLS1, SLC8A1, FBXL2, TTC3, RHOBTB2, RCAN2, DLK2, TMEM183A, CISD1, ATP1B1, MAPK1, AARSD1, GRSF1, PDCL3, GSPT2, GLRB, TTC7B, BAG4, ALAS1, AHCY, PARP2, PJA1, CBLN2, GBE1, HNRNPAB, SPTBN2, NOA1
